Gene lists read by software from the paper's tables and supplementary files (Rummagene). Names were converted to human gene symbols, whatever the organism studied; row order is not kept.

Genes (178): BST1, NMB, SLC40A1, HSPB8, CLIC6, GLIPR2, TSPAN2, ANXA3, BAMBI, ALDH3A1, PFKFB4, PLTP, PLK2, SH3PXD2A, TMEM51, NELL2, CA10, TCEAL2, LAMC2, PLOD2, CPVL, MCCC1, THY1, SLC26A4, OLFML2B, ALDH1A3, SYT13, PXDN, PLAAT4, IFI27, SERPINH1, COL6A2, GBP1, TACSTD2, CADM3, SLC1A5, NT5E, THBS2, PLAC9, CYP24A1, IL15, C1orf21, PTGES, C1orf74, PKD2, PLBD1, EPSTI1, GNG11, EGR2, REPS2, CCN1, FOS, PLEK2, C2CD2, F2RL1, VCAM1, THBD, AMDHD1, CPAMD8, CDKN2A, ALDOC, DGLUCY, CRABP1, IGFBP7, CEND1, GPX8, BST2, VGLL3, EDN1, PROS1, MX2, BHMT2, CKB, PDK4, F5, SFRP1, MCOLN2, COQ2, SUSD2, CAVIN3, PARP14, ARMH4, PKP2, DLC1, GBP3, COL6A1, DKK4, CD9, JAG1, TNFRSF11B, LYPD6B, APLP1, ALPK2, SNCA, SEZ6L2, GPC3, RNF144B, ITGB2, PAPSS2, ODAPH, BMP6, C3, ABCC3, AJAP1, TNC, BMP4, C3orf70, CD44, VIT, OGDHL, CCND2, BIN1, ABCC4, EGFL6, GLIPR1, ERAP2, MFGE8, TUBB2B, KDELR2, PLAU, ENO3, SH2B3, MCOLN3, FRMPD1, FILIP1L, EDN3, PGR, DKK3, EGLN3, COL5A1, TNFRSF21, COL4A2, ITGA11, FAP, TNFAIP2, ST6GALNAC2, DCDC2, IL1B, TRAM2, TMEM100, SRGN, DRAM1, COL3A1, TMOD1, COL16A1, GBP2, C12orf75, GRP, C5orf46, EDNRA, C11orf96, MICAL1, EGR1, FRMD4A, FXYD5, CTHRC1, ENC1, SAMD5, EPHB1, NDRG2, MFAP4, COL1A1, KRT7, PPARGC1B, RGS7BP, LYN, FOSB, NR4A2, MEGF6, FJX1, POGLUT3, CASP1, ALDH1A2, SEL1L3, COL4A1, GNG2, PNMA2, LOX
Column: cornea-45-196-s005.xlsx-compare_to_FECD_DEGs-common

Genes (1058): CDKL5, TGFB1I1, PARP4, MDFIC, EEF1AKMT3, GSAP, BNC2, ME1, SEMA6D, WDR24, FAM174A, ZNF436, FAS, TMEM179B, TRIM5, LACC1, SEPSECS, CAB39L, TRIM35, ABTB3, CERS6, TLR2, TUB, WSCD1, RETSAT, DGKH, PTPN3, FAM220A, HMCN1, APEX2, ZFYVE27, FAM228B, OSGEP, DEPP1, ALG6, CCNA1, TRIM59, DBR1, FAM114A2, SH3BP5L, TLR1, RNF144A, CALHM2, PRKCB, TMEM128, RHEB, VMP1, NUAK2, BPNT1, MAPK4, SZT2, SNAP47, FAH, PAN2, EML2, RNF31, WASHC5, MFAP2, MOXD1, TEFM, TMEM138, AP4S1, LDAH, ITGA5, BDNF, CFAP91, SLC35G2, ZNF408, RHOBTB2, BNC1, NCEH1, REEP5, ANXA4, RAB27A, RNFT1, LPCAT2, SRD5A3, ZBTB47, BBS4, BMAL2, TUBGCP3, SDC3, BOC, MYO6, DPY19L4, SPX, KIF1B, ZNF765, SELE, HEATR1, CACNB4, SLC30A4, KIF1C, ALKBH4, RAB36, SPRYD7, RIPK2, MED11, RPA1, IL24, TOMM40L, RFX2, SLC8A3, TECPR2, CD109, STEEP1, SLC75A1, GYPC, GDF5, MPHOSPH9, LMF2, FGF10, ERAP1, TMEM63B, ZMIZ1, FLVCR1, COMMD7, NOVA1, DTX2, SLC66A2, TENM2, RSAD2, CERS4, CA2, F2RL2, MT1G, COG1, PTPN12, ITGB4, FAM193B, ABL2, DIMT1, SLC51A, FAM131A, MBTPS1, SREBF2, EHD2, PRDM15, AREL1, MANEA, NPHP3, ZNF703, TULP3, MCM6, TRAF1, KCTD16, STAT2, HS1BP3, B4GALT4, YIPF4, CASP8AP2, L3MBTL3, NCAPH2, AIFM2, EXTL3, MGAT5, ANKS6, ARMC2, PMS1, ALK, NOPCHAP1, CPM, PARD6A, RNF130, RWDD2A, DNAJA3, RALGPS2, PEDS1, CHEK2, XXYLT1, GRK4, OGA, ZNF416, SNX7, DPYD, NCOA6, SMAD4, PARP8, ADGRA3, CIMAP3, QSOX1, MTPAP, TNFAIP6, EYA2, OSCP1, IL32, RTCA, MPST, LCORL, SEC23IP, EPS15L1, CNST, FAM171B, FGD4, DHX8, KCNT2, TNFRSF10B, VSIG10, SORBS1, LARP4, NID1, EPHX4, GALNT5, KCNMB4, H2AC25, RAB18, FBXW2, CXCL12, SLC66A3, AP1S3, PPP1R3E, ADARB1, SEMA3E, FYN, HERC1, FOXJ3, ENPP4, ANKRA2, PCED1A, LIPT1, CEP112, NAGA, NEMP1, ZNF267, BAIAP2L1, CAPG, APOL1, OSMR, MAP1B, KIF2A, MRPL37, LNPEP, FAIM, FUT8, KREMEN1, CASP6, TPCN1, IL4R, DLST, SIK1, ZNF778, MIOS, ANGEL2, DCC, TRMU, SUGCT, PPP1R21, CLBA1, HSD17B11, DDX60, APC, PTGFRN, CYP39A1, BBS12, HIVEP2, PLPP2, PARP9, LAMB3, HACE1, RGS12, SAMD9, AGPAT2, ST3GAL2, RBM45, SLC44A1, TM7SF3, MCRS1, MACROH2A2, PLCG1, ANXA8L1, SCRN3, NOTCH2, ELOA, CLCF1, PPIH, ABCA3, ANK3, REEP3, DAPL1, RNASEH2B, ZNF649, ZBTB41, CDC42EP1, SCCPDH, MRM3, RNASEL, APPL2, ABCA1, CRLS1, ANGPT1, HERC6, LRIG2, AMPH, ADCY6, FBN1, CRABP2, FBP1, MTERF1, LIMD2, RAP1GAP2, NAT1, MAFG, VANGL1, HAGHL, SCYL3, TUBGCP6, ACSL4, NUDCD1, PDIK1L, DNMT3A, GFPT1, PHF5A, AIFM3, MTCL2, PHLDA2, MAGI1, PJA1, ZDHHC9, EML5, ARL14, GINS3, ZNF439, PTHLH, KATNAL1, PDE8A, AMPD3, ZBTB24, ST3GAL4, ARHGEF10L, GCNT1, TRAF7, CCDC68, WDFY1, ZFP36, LHFPL2, RXYLT1, ENTPD7, SCN4B, H1-0, ZNF287, NOG, B3GLCT, MCM3, MANBAL, PANK1, MBD4, SNX12, PGM2, GNPNAT1, CCDC157, DSP, CDC25B, LRATD1, MAP3K7, NR3C1, SNAI1, GPR137B, CDC42EP4, SPDL1, DGKI, ZNF473, GPX3, LDLRAP1, SCUBE3, BRD10, ECE2, RASGRP1, SOWAHA, LCA5, WNT5A, PLIN2, ATP6V0A1, EDA2R, SEMA4C, YJU2, INTS2, INHBA, ATL2, XAF1, ME2, TAC1, MMP2, PDGFD, KCNQ5, BMF, SH3GL1, APLF, DCLRE1B, TTLL1, C1R, TENM3, PLD6, CIB1, ZFAND6, CSKMT, RHBDF1, USP40, PLBD2, CCDC14, HTATIP2, ZNF671, LTBP2, C2CD5, SLC7A11, SOAT1, CORO1B, LIMS1, APOBEC3F, SPATA18, SPICE1, CACNA1C, ZMAT1, SLC25A19, SPPL2A, MTSS1, ZBTB43, SNX11, IRF6, KLHL36, TRANK1, ETV1, RFC3, ARFGAP2, LRRC8D, IRAK4, MAP1LC3A, SLC2A11, HSD17B7, ADRB1, KPNA1, TMEM164, DR1, RABEPK, DUSP11, AKAP8L, RNPEP, TTC21B, ZNF860, ZNF660, SYNJ2BP, ARC, ITIH5, DCAF7, TMTC4, SLC16A7, AHRR, NOL8, TGM2, ERG, TMEM17, AOX1, AKAP12, FKBP7, ELK1, ITGAV, TMEM44, SH3TC1, KDM5B, HFE, ARRDC1, ODR4, CTSH, RUNX1T1, ZNF529, FLVCR2, KLHL24, AAR2, NUAK1, STAT6, ST6GALNAC4, CERCAM, SHC3, AGFG2, NT5DC3, KCNJ2, CBR3, PPP2R2B, ATP1B1, ITPR2, TMEM250, PEX11G, IKBIP, MALT1, SGSH, CMTM4, TBC1D9, IFNAR2, CYTL1, C1orf52, GADD45B, BMP1, TENT5B, IFIH1, DCP2, LIG3, ANXA6, NEDD4, ZSCAN29, CHMP1A, LMAN1, DMXL2, ENTPD5, EFR3A, RNF135, NMNAT2, HECW2, C12orf43, YIF1A, TNIP2, WIPI1, NOM1, PVALB, DNAI3, AUTS2, HNMT, SMC6, ARSD, RASL11B, CHI3L2, CASP3, RPN1, ZNF334, PHF11, KITLG, PWP1, PHLDB2, ARHGEF28, COG7, ARSA, NSG1, ZCCHC24, HSD17B2, ARHGAP24, RPP25L, TMEM260, MIB1, CES2, CPXM1, STK39, PRTFDC1, MCTP2, SORL1, ACOT13, TMEM154, FICD, RNF24, GMEB1, VPS13C, APBA3, GPRASP2, APCDD1L, CSF3, RECQL, SLC17A5, WDR90, TMEM200A, GREB1L, C11orf24, ECM1, TLR4, ZNF469, TCP11L1, EXOC6B, ZNF829, MAP3K20, MRC2, KLHL15, KLHDC8B, MVD, SLC9A7, H2AX, TPK1, ZNF594, DNAJC24, WRAP73, ZBTB8A, KLHL13, TP53I13, MALL, CLDN12, MPZL2, RHOG, GPCPD1, SELENBP1, LRRC34, HECTD3, PDGFRA, STARD3NL, RGCC, MGAT4B, ZMYM2, TOPBP1, CMTM3, PIGV, UBXN8, TRADD, CYP27A1, PISD, SIN3A, RNF214, RNGTT, CAMKK2, KIF13B, SASS6, CYB5R3, SWAP70, WDR53, IL17RA, PAK1, MRAP2, COLGALT1, TMEM139, TLE1, ZFP30, DENND4B, SFN, TSEN54, EDC4, DTYMK, IFT80, FAR2, SOD2, PPIC, NMI, METAP1, ZNF641, SCAF4, ULK2, OR51E1, SAA1, RAMP1, SLC35E3, PUS10, SFXN3, CTSS, AGXT, FER, FBXW5, MBD6, PCDH7, F2R, NRCAM, PRMT9, C1RL, RCN3, FUCA1, SYTL2, MAL, STMP1, APOOL, PHAF1, FOXN3, KDM4A, SOX15, ZFP90, GMPPA, PDLIM7, CARD16, LYST, RASA3, ZBTB45, EPS15, NLN, PSMD1, GOLM2, FAM114A1, SACS, NRDE2, LOXL2, HRH1, SPAG4, TMEM109, MGAT3, TLR3, ADPGK, PDE6D, GPR176, ASB7, NAV3, MDGA1, KDSR, EPHX2, IL27RA, AFAP1L2, ZNF708, SELENOP, UBQLN2, ITFG2, CHST6, NMNAT1, ADAMTS6, RPP30, FKTN, CCL20, TRAF3, PCSK7, UFD1, ECT2, CA3, IL17RB, SLC33A1, PEG10, RABGGTA, GLIS1, TRERF1, AGA, TXNRD2, CXCL1, ZBTB5, KEAP1, ETNPPL, RNF185, USP6, DSTYK, FASTKD3, HMGXB4, DDX28, ZNF665, CLDN6, NARS2, GORASP2, MDM2, ZRSR2, ROR1, RELB, CLCC1, APOL6, PIEZO1, DNMBP, LAPTM4B, DNAH17, CNN1, PDIA5, ARL6IP6, TBL1X, PIK3CD, LBH, ZNF563, CDIPT, CD83, GOLT1A, MTG2, PLEKHG4, DMRTA1, REEP2, ARHGEF12, CELSR3, DOCK7, PON2, CSDC2, SERPINA1, RNF121, BROX, USP24, PTX3, SLC49A3, SEC31B, CLSTN3, LAMC1, RAB17, GABPB2, PLPP4, EIF4E3, CDR2, SKAP2, GLMP, STON1, TRIM4, P3H2, TGFBRAP1, ARID5A, IFI35, GCH1, E2F3, SLC39A10, DPP3, FGF9, RAB31, PTPN4, CASP2, FIBIN, PRELP, SDF4, FLRT3, ZNF24, MRPL55, E2F7, DYNLT3, TBC1D13, KLF10, PLA2G5, LGALS3, FLT1, GGT5, GM2A, RGS3, INPP4B, SH3YL1, CLCN3, P4HA3, MCUB, SOCS2, YIPF3, WFDC2, OAS2, FRMD3, CSTF1, FHIP1B, KLF7, CSF1, TNFAIP8, RTL6, SS18L1, BAP1, ABCB9, TRIM47, OAS3, MAX, NSL1, WWC3, OAZ3, ALDH18A1, ZNF300, USP25, GAL3ST3, ADAMTS3, TMEM52B, ADCYAP1R1, CEP350, ID4, RAD52, TNFRSF9, OAS1, PPP3CC, ALDH4A1, KRAS, PHF20L1, ERP44, TMEM171, NTAN1, UBE2W, AP1M1, ST3GAL5, TMED5, DHPS, PRSS12, BTAF1, MRTFB, AQP1, PLA2G15, OR51E2, FAM161B, ORC3, AGTRAP, SPINT1, C5orf22, DNAJB12, IFI44, MDN1, CASP4, SH3BP2, RAB27B, TMEM161A, ZNF485, RFC4, KLHL12, PGAP2, DHCR7, SLCO3A1, MTMR2, ZNF221, MYO1D, ITPKB, CYBC1, TBC1D8, AKR1A1, HSPA6, KIF7, GPD1L, MMAA, ELP3, DTX3, CYBA, SNX16, ICA1L, INTS5, MAPK10, SPCS2, IFT56, NAP1L3, NUCB2, OCIAD2, GFRA1, STAMBPL1, F3, ZFP64, ADAMTS12, CXCL5, PRKX, MARVELD1, KLHL27, DHRSX, DCLRE1A, PML, MEDAG, MEAK7, TIA1, CTSZ, NEB, RCN1, RRAGB, MPG, DZIP3, ESYT2, MED31, ADPRS, HMBS, SP110, SLC39A8, CPOX, KLHDC2, STX12, MSC, PLA2R1, AHNAK2, ATP11C, DEPDC7, CCDC71, GOLT1B, ETV4, ACKR4, TP53I11, SCG5, METTL22, TMEM42, GIT2, KDELR1, RNF25, ITGB1BP1, ARL10, BRAP, GALNT18, SLFN12, NRP2, PARP11, DPF3, SYT14, RFTN2, CMPK2, INPP5K, NFX1, OSGIN2, C1QTNF7, FN1, SNRNP200, KYAT3, SLC7A2, PIK3IP1, BBIP1, TPST2, COPS7B, TTC39C, NACC2, ZEB2, WWC1, TTC38, RAB30, ANO10, TRIM16, CUTC, BTN3A1, BTN3A3, GAREM1, VRK2, ZNF385D, LSMEM1, F13A1, MAP3K5, CD55, VPS36, MAN2B1, DTX3L, NOTCH1, ZNF880, CENPQ, FAM171A1, GNAQ, FGF13, SBSPON, MYBPC2, APOE, MISO1, NEFM, ACOT9, MVP, ANK2, SLC49A4, EML1, SLC38A9, TAGLN3, UCHL1, TGIF2, PLEKHG3, ATG12, FBXO21, ANAPC13, DSE, NAA40, CMBL, DAPK3, PARP12, PLXNB1, STMN2, LPGAT1, SCLT1, SH3PXD2B, ZSCAN31, TRIM32, PRRG4, QKI, EPS8, GLB1L, ZNF423, TOLLIP, PEX11A, EPB41L1, BMERB1, FLII, RAD18, GPR180, FCHO2, UTY, AP3S1, MBP, CD276, IQCE, OASL, PXMP4, ALDH1B1, IL1R1, FBXO4, ZNF689, RHCG, PLEKHA4, IL7, P3H1, ZDHHC24, VPS18, PTGDS, POLG, ZNF107, RAP1GAP, MTURN, OGT, ZNF365, TSPAN15, HLX, ZNF605
Column: cornea-45-196-s005.xlsx-compare_to_FECD_DEGs-unique_in_ICE

Genes (619): DNER, FNDC5, NUP210, EFEMP1, LANCL2, ARHGAP22, PACSIN1, DACT3, LINGO4, KDM3A, AMACR, BMP3, SRPX, LPAR5, TSPAN13, PPP1R1B, FBXL8, RNASE1, SCNN1D, HLA-DPA1, KLF15, HMOX1, BSPRY, SCG2, NEFH, VASN, ZDHHC12, SLCO2B1, LCN2, OSBPL10, FOXF2, NOSTRIN, PLCB2, FPR1, UBR2, SSH2, ST6GAL1, ISG15, SLC7A5, ANGPTL4, MPP1, PDE4A, OLFML2A, HELZ2, RGS1, CYP1A2, MT3, GLMP, GIMAP8, CCDC80, CAPN12, MXRA5, CYBB, STING1, KRT24, KRT13, NRN1, STEAP2, PCDH10, DOCK2, CNTN3, FBXO15, LILRA2, ESM1, SLC10A3, SASH1, GBP4, CD14, HILPDA, OLFML3, CXCL16, ECM2, CKMT1B, RAB11FIP3, CD1D, RAB26, RNF112, RGS7, TYROBP, HLA-DRA, KAZALD1, WIF1, GGH, RPS6KA5, NOL3, C1QC, ARHGAP44, ANKRD1, RALGPS1, ARHGAP20, FHOD3, CDK6, ASGR1, REEP6, TMEM114, CDKN1B, LIF, MTFP1, DOCK8, MMP12, SERPINE2, HENMT1, APLN, H2AC20, ABCB1, PFKFB3, NR2F1, HLA-DMA, HES4, ITGAM, PTGS2, CCDC171, GRAMD1C, TUBA1A, SLC7A7, NOX4, TMEM45A, MS4A7, MFNG, ANXA1, SNAI2, LYZ, PRSS8, VENTX, ADAP2, HBB, UQCRC2, KIF1A, MFAP5, UBAC1, FBXL16, TNFRSF12A, IFNGR1, VCAN, MXD4, LDHD, C1QL1, CARD8, KRT80, ART3, ECRG4, ZMYND15, RIN2, IGF1, IL11, MATN3, ZBED2, EMP1, PLAT, CYCS, SYK, TNFAIP1, IGFBP4, EFNB2, SLC2A10, CACNA2D3, SPRR1A, AVIL, GALNT15, ARHGEF16, PMCH, LOXL4, TNFRSF1B, SLC25A18, SRGAP1, CPA4, HBG2, IFITM1, EPHA2, PGGHG, HERC5, PER1, NPM2, WNK2, PCP4, RASGRP3, LAYN, FNDC1, SYTL4, TMEM119, SERTM1, C19orf33, KLF2, PSTPIP2, PNCK, ADORA3, TSHR, HLA-DRB1, KCTD10, PRSS23, LPAR6, HSF4, FBXL18, WFDC1, FGD2, CALU, GNA15, COL18A1, SUSD3, A2M, ARAP3, SULF1, PTPRG, KCNJ8, CRIP1, ZFR2, IFT70A, C3AR1, ZYX, MEF2C, GPR65, NCKAP1L, ENG, NPHP4, TIMP1, SLC1A3, GLB1L2, ATP6V1G2, SCGB1D2, SORCS3, CD86, TMEM74B, HCST, SCNN1A, HOMER2, LRRC17, GRB10, DIO2, C1QB, MAP1A, FHL2, MMP10, BEND5, CYTH4, UQCRC1, TMEM158, BEX5, TAGLN2, SOX4, CDT1, ADRA2A, SPP1, SPARC, ZBTB16, CST4, FCER1A, TMEM143, IGSF5, NQO1, NREP, FES, S100A10, HCLS1, LDB2, RASL10B, SBSPON, EVA1C, DDAH1, WASF3, RYR3, TRIM46, ALG9, FAM107B, ELAPOR2, C6orf52, PARVG, CORO1A, DNAI7, STK35, GNG12, ANTXR1, KISS1R, FRZB, MAMDC2, GATA2, PPFIA4, ACTA2, NHERF1, PCSK1N, SLCO4A1, MRPS25, EPCIP, CEBPA, RNASE6, SSH1, SLC6A16, SPARCL1, PRKCH, SLC10A4, NABP1, CFD, LZTS1, CD93, PDE7B, PCDHB2, RNASET2, HLA-DMB, CH25H, COL26A1, TAGLN, GALNT1, RETREG1, S100A8, IL20RA, LRRC32, VSIG2, PPP1R15A, UGCG, CRACDL, PDK1, SYN2, GPC5, FCGR2A, RNASE2, CDH23, CLYBL, RAB32, MATN2, SLC2A5, EEF1A2, ERICH6, RLF, CARD10, FGL2, USP46, CCDC170, ALOX5AP, IMPA2, SYNJ2, CDKN2B, INAVA, EXT1, TSPAN33, DAAM1, CLEC4G, PLEK, ARHGAP15, GOT1, FLRT2, MGST2, CCNG2, TMEM47, SLC9A5, SPOCK2, TMEM132A, TGM1, KCNK1, ETNPPL, ABHD14B, DDIT4, CCL3L3, AIF1, PLK5, TSPAN5, ST8SIA5, TREM2, ANKRD9, PDGFRL, ALDH1L1, ODAD3, HCK, RAC2, CCL2, PLEKHO2, MTARC2, SERTAD1, RRAGD, FOXN2, RAI14, FGF11, SLC47A1, CD68, S100A11, SHROOM3, PTGER4, CCDC183, DLK1, RPRML, AKR1B10, SCIN, VEGFA, PEAR1, ANOS1, CDC42EP2, PCSK4, CCK, IRAK3, UBA7, MYOC, MAST4, COX4I2, TOB1, DCLK1, IRF8, DUSP23, CST1, PALLD, MROH2A, RIPOR2, FCER1G, CD53, ID1, UBD, P2RX7, SERPINE1, CDH11, IFNGR2, TLR7, PRR5L, CST6, TUBB3, BTG2, TNS3, VAMP5, LYVE1, ACSF2, VSIR, S100A16, TP53, LST1, EPB41L3, ACKR1, DKK2, HLA-DQB1, APOC1, CD151, ILDR1, CCL8, TPST1, NIBAN1, FSTL3, TRIB1, CAPN6, CAMK2N1, PAMR1, NCOA5, RECK, STXBP5, FBLN5, MMAB, DCN, TBXAS1, CTSO, IL10RA, MBOAT2, MYOF, CSF1R, DEPTOR, KCNMB1, EPHB6, IFITM2, IL13RA2, PLEKHH2, EMP3, SLC15A3, SOWAHA, IRF1, CCN4, LMO2, ATP1B2, FBXO2, CD164L2, ZNF467, LYSMD2, IGFBP5, HLA-DQA1, HBEGF, EPOR, OLR1, SERTAD4, MEDAG, GLDN, PLS3, MRGPRX3, PLA2G4C, ATP8B4, TRIB3, CX3CR1, PECAM1, FLNC, STAC2, BCL2L1, TPBG, TUBB6, KRT81, GPR183, CA9, MAOB, LAMP3, MARCHF4, CYBRD1, BHLHE40, LRRN3, HSD17B6, RGS2, SDC4, CLDND2, CD74, UGDH, OSBPL2, TNIP3, LTB, KISS1, CCT6B, LY86, KLF5, ACTG2, SLC4A7, JPH4, NNMT, RMI1, CFB, SLIT2, CCND1, PARPBP, YPEL4, ACADL, AKR1C2, CLDN23, SLC25A27, PLEKHG1, AEBP1, SLC2A12, PRAG1, HAVCR2, RFTN1, TRIM22, HBG1, GMFG, HLA-DOA, CSF3R, TMEM39A, MAN1A1, C16orf86, PRR16, LIMA1, TM6SF1, DYNLRB2, TMEM216, KCNMA1, FAM13B, NDRG1, CHN2, TM4SF4, GEM, MET, RIPK3, GIMAP4, BCKDHA, P3H2, ARX, PELI2, KLF6, SVEP1, SCAI, DOCK10, SAMD14, MYOM2, EMILIN2, BGN, TRIT1, PNMT, DHDH, ENPP5, ARHGAP9, ITGA2, NDUFB9, CLEC5A, HMOX2, MACROD1, HLA-DRB4, ENO2, GSTM3, SOD3, SPAG6, LAPTM5, TMSB10, TFPI2, LAMP5, ATP4A, EPOP, GASK1B, TRPM8, C22orf15, MCAM, CD163, HBA2, LOC730098, DDX60L, MS4A6A, VAMP1, WNT4, NFKB1, SDIM1, ERRFI1, HAMP, RBP7, PHETA2, MT1X, AKR1B1, ZG16B, RARRES2, COL1A2, PAQR4, ACBD4, ELOVL5, TSPAN7, MAOA, NDP, POSTN, EFNA1, SRSF7, STAB1, KHDRBS3, PYCARD, LUM, MARCKS, LY96, CLDN1
Column: cornea-45-196-s005.xlsx-compare_to_FECD_DEGs-unique_in_FECD

Paper: PMC12753121 (part 3 of 3)
